Paper: PMC5581051
Source: Rummagene, which extracts columns of genes from supplementary tables. Genes are given as human symbols even where the study used another organism, and not in the table's order.

Column: oncotarget-08-52571-s002.xlsx-supplementary_table1-Gene_Symbol
Genes (13): SLC6A6, IFI44L, IGF2BP3, EGLN3, OSBPL3, S100P, ACSL5, ERO1A, PDK4, MYOF, HK2, PLAC8, IL1R2
